Source: Rummagene, which extracts columns of genes from supplementary tables. Genes are given as human symbols even where the study used another organism, and not in the table's order.

Genes (13): GALNT18 MT-ATP6 MT-ATP8 MT-CO1 MT-CO2 MT-CO3 MT-CYB MT-ND3 MT-ND4 MT-ND4L MT-ND5 MT-ND6 THSD4
Column: 467_2024_Article_6394.nxml-Table_2-Symbol

Genes (31): AGBL1 ANK2 B3GAT1 C6orf132 CGNL1 CSMD1 DPYSL2 FGF12 GJA4 GLB1L2 IMPA2 KIRREL3 MT-ATP6 MT-ATP8 MT-CO1 MT-CO2 MT-CO3 MT-CYB MT-ND3 MT-ND4 MT-ND4L MT-ND5 MT-ND6 NRXN1 NT5C2 SEC11C SMIM12 THSD4 TRIO TWIST2 ZBTB20
Column: 467_2024_Article_6394.nxml-Table_4-Gene

Genes (12): ALKBH1 ALKBH7 DAP3 LONP1 LRPPRC MALSU1 NSUN3 PAPOLA POLRMT SIRT3 TFAM TWNK
Column: 467_2024_6394_MOESM3_ESM.docx-1-Upstream_Regulator

Genes (30): AGBL1 CCDC178 CEP128 CNTN1 GALNTL6 HUNK KCNQ5 MITF MSH5 MT-ATP6 MT-ATP8 MT-CO1 MT-CO2 MT-CO3 MT-CYB MT-ND3 MT-ND4 MT-ND4L MT-ND5 MT-ND6 NRG3 PDE4D PFKFB3 PRKD1 SAPCD1 TP53 VWA7 VWF WRAP53 ZNF628
Column: 467_2024_6394_MOESM3_ESM.docx-4-Symbol

Genes (7): ALKBH1 ALKBH7 DAP3 LRPPRC MRPL12 NSUN3 SIRT3
Column: 467_2024_6394_MOESM3_ESM.docx-6-Upstream_regulator

Paper: PMC11272715
